Source: Rummagene, which extracts columns of genes from supplementary tables. Genes are given as human symbols even where the study used another organism, and not in the table's order.

Genes (12): FOXM1, IFNGR1, MAPK1, MX1, MYD88, NCF2, PRDX2, STAT1, STAT3, STAT6, TNXB, UCP2
Column: fonc-15-1689058.nxml-Table_3-Gene

Paper: PMC12683336
